Source: Rummagene, which extracts columns of genes from supplementary tables. Genes are given as human symbols even where the study used another organism, and not in the table's order.

Genes (6): RPL13A, MYB, BACH2, AICDA, RAD51, RAD51AP1
Column: 41375_2019_628_MOESM1_ESM.docx-3-RT-qPCR_primers
Caption: than CD83 [10], we chose CD86 to discriminate remnants of LZ-specific PI3K-AKT activation (Fig. **S1a**)  Supplemental Material

Paper: PMC7214272
